Source: Rummagene, which extracts columns of genes from supplementary tables. Genes are given as human symbols even where the study used another organism, and not in the table's order.

Genes (30): ALB ANXA4 CCT3 CCT5 CD63 CMTM8 COA6 COX20 CUTA ELF3 G6PD GLB1 GSTM3 HMGA1 HMGCS1 KRT8 MRPS18B NDUFB3 NHP2 PFDN2 PFDN6 S100A13 SELENOP SNRPC SNRPE SPCS1 TKT TUBB TUBB2A VDAC1
Column: 41698_2024_564_MOESM2_ESM.pdf-6-ENO1

Genes (30): ATP5F1C BNIP3 CCDC34 CDK4 CKB CLTA COA4 DEFB1 ENY2 GAPDH GFUS GPC3 GPX2 LAPTM4B LDHA MDK MRPL13 NUDT5 POLR2J POLR2K PON1 PRDX3 PRDX4 PSMB5 PUF60 SQLE STOML2 TMEM106C TPI1 TSPAN8
Column: 41698_2024_564_MOESM2_ESM.pdf-6-HSPB1

Genes (11): CCT6A CHCHD2 CYCS GGCT KDELR2 MALSU1 MPLKIP PERP PPIA PTP4A1 SEC61G
Column: 41698_2024_564_MOESM2_ESM.pdf-6-GLO1

Genes (28): CDX2 CRIPTO DKK1 EOMES EPAS1 EPHA1 FGF2 FOXD3 GATA6 GSC HHEX HIF3A KLF4 LIN28A NANOG NR5A1 NR6A1 PBX1 POU5F1 PRDM14 SALL4 SMAD2 SMAD4 SOX2 STAT3 TSC22D1 ZIC3 ZSCAN10
Column: 41698_2024_564_MOESM2_ESM.pdf-7-REACTOME

Genes (28): ACVR1 ACVR1B ACVR1C ACVR2A ACVR2B AKT1 AKT2 AKT3 APC AXIN1 AXIN2 BMI1 BMP2 BMP4 BMPR1A BMPR1B BMPR2 CTNNB1 DLX5 DUSP9 DVL1 DVL2 DVL3 ESRRB ESX1 FGF2 FGFR1 FZD5
Column: 41698_2024_564_MOESM2_ESM.pdf-7-KEGG

Genes (28): FGFR2 FGFR3 FGFR4 FZD1 FZD10 FZD2 FZD3 FZD4 FZD6 FZD7 FZD8 FZD9 GRB2 GSK3B HAND1 HESX1 HNF1A HRAS ID1 ID2 ID3 ID4 IGF1 IGF1R IL6ST INHBA INHBB INHBC
Column: 41698_2024_564_MOESM2_ESM.pdf-7-Unnamed_0

Genes (28): INHBE ISL1 JAK1 JAK2 JAK3 JARID2 KAT6A KLF4 KRAS LHX5 LIF LIFR MAP2K1 MAP2K2 MAPK1 MAPK11 MAPK12 MAPK13 MAPK14 MAPK3 MEIS1 MYC MYF5 NANOG NEUROG1 NODAL NRAS ONECUT1
Column: 41698_2024_564_MOESM2_ESM.pdf-7-Unnamed_1

Genes (28): OTX1 PAX6 PCGF1 PCGF2 PCGF3 PCGF5 PCGF6 PIK3CA PIK3CB PIK3CD PIK3CG PIK3R1 PIK3R2 PIK3R3 PIK3R5 POU5F1 POU5F1B RAF1 REST RIF1 SETDB1 SKIL SMAD1 SMAD2 SMAD3 SMAD4 SMAD5 SMAD9
Column: 41698_2024_564_MOESM2_ESM.pdf-7-Unnamed_2

Genes (23): SOX2 STAT3 TBX3 TCF3 WNT1 WNT10A WNT10B WNT11 WNT16 WNT2 WNT3 WNT4 WNT5A WNT5B WNT6 WNT7A WNT7B WNT8A WNT8B WNT9A WNT9B ZFHX3 ZIC3
Column: 41698_2024_564_MOESM2_ESM.pdf-7-Unnamed_3

Genes (36): ADM ANGPTL4 ANXA1 CCL20 CCL7 CD36 CD52 CD9 CKB CSTB CTSL CXCL2 CXCL3 CXCL8 FABP4 FABP5 FCGR2B FTL GPNMB HEXB HSPA6 IFI6 MDK MMP12 MMP7 MMP9 MT1G NFKBIA NQO1 NUPR1 PAGE5 PLIN2 RGCC SDC2 SPP1 VCX3A
Column: 41698_2024_564_MOESM2_ESM.pdf-9-gene

Genes (39): ANXA2 BEX3 BNIP3 BSG CCL3 CCL3L3 CD68 CITED2 COXFA4L2 DDIT4 DEFB1 EIF4A3 ERO1A FTH1 GLB1 HSPA1B HSPB1 IGFBP7 ITGB2 JUN KRT10 LGALS1 LY6E MIF MT1F MT1H MT1X PCOLCE2 PHLDA1 PLD3 PPP1R15A RANBP1 S100A10 SBDS SDC4 SERPINH1 SLC2A1 TREM1 ZFAND2A
Column: 41698_2024_564_MOESM2_ESM.pdf-10-ACP5

Genes (39): ADAM8 ADAMDEC1 ALDOA ANG APLP2 APOE CCL2 CD59 CTSD CYSTM1 DAD1 DUSP2 EGR1 GEM GPC3 HILPDA HSPA1A IL1RN IL4I1 LGALS3 LMNA MACROH2A1 MMP19 MT1M PHLDA2 PLA2G7 PLAUR PLTP RALA S100A13 S100A6 SH3BGRL3 SLAMF9 TCEAL9 TPI1 UBE2C VAPA VCX2 VIM
Column: 41698_2024_564_MOESM2_ESM.pdf-11-LINC01272

Genes (19): BEX1 CAPG CFD COXFA4L3 DMKN DNAJB1 EIF6 EMP3 EPCAM FBLN1 LAPTM4B MAP1LC3B NOP10 POLR2F RPS26 RPS27L STOML2 TMEM70 WFDC2
Column: 41698_2024_564_MOESM2_ESM.pdf-12-UBB

Genes (3): EXOSC10 EXOSC2 EXOSC9
Column: 41698_2024_564_MOESM2_ESM.pdf-13-sample

Paper: PMC10960828
